Paper: PMC12886399
Gene lists read by software from the paper's tables and supplementary files (Rummagene). Names were converted to human gene symbols, whatever the organism studied; row order is not kept.

Column: Table1.docx-0-ACTN4
Genes (13): EGF, SLC4A1, LMNA, CLCNKA, CD2AP, ATP6V1B1, TTC21B, KANK4, PAX2, GON7, COL4A5, SCNN1G, NR3C2

Column: Table1.docx-0-ADAMTS13
Genes (13): COQ2, HNF1B, CLCNKB, CD46, EHHADH, NUP107, KCNA1, LMX1B, SEC61A1, SLC4A4, AVIL, PCBD1, UMOD

Column: Table1.docx-0-ADCK4
Genes (13): INF2, CLDN10, WDR4, MAGED2, COQ6, EMP2, PDSS2, SGPL1, SMARCAL1, CDK20, KCNJ1, NUP133, AVP

Column: Table1.docx-0-ANKFY1
Genes (13): THBD, SIX2, MAGI2, CRB2, AVPR2, EYA1, WDR73, KCNJ10, ITGA3, CLDN16, PLCE1, NUP160, CFB

Column: Table1.docx-0-ANLN
Genes (13): WNK1, MUC1, FAT1, CFH, SLC12A1, ITGB4, TNS2, CLDN19, BCS1L, PTPRO, KIRREL1, CTNS, NUP205

Column: Table1.docx-0-AQP2
Genes (13): NUP85, CUBN, CNNM2, TP53RK, KLHL3, BSND, SLC12A3, CFHR1, WNK4, FN1, MYH9, REN, ITSN1

Column: Table1.docx-0-ARHGAP24
Genes (13): LAGE3, SCARB2, COL4A1, FXYD2, CUL3, MYO1E, WT1, CFI, C3, TPRKB, SLC26A3, NUP93, ITSN2

Column: Table1.docx-0-ARHGDIA
Genes (13): SCNN1A, KANK1, COL4A3, NPHS1, LAMA5, CA2, XPO5, SLC2A2, CFTR, GAPVD1, DGKE, OCRL, TRPC6

Column: Table1.docx-0-ATP6V0A4
Genes (12): CASR, KANK2, SLC34A1, OSGEP, TRPM6, COL4A4, LAMB2, CLCN5, NPHS2, GLA, DLC1, SCNN1B
